Paper: PMC11924610
Gene lists read by software from the paper's tables and supplementary files (Rummagene). Names were converted to human gene symbols, whatever the organism studied; row order is not kept.

Column: 13148_2025_1845_MOESM1_ESM.docx-0-ABL1
Genes (51): CRLF2, BCORL1, ASXL2, IL7R, H3C1, MEF2B, SH2D1A, KEL, RARA, SMARCD1, GEN1, PARP2, CDK12, TET1, ERBB2, RIT1, RAC1, PIK3R2, CUL4A, PPARG, FANCE, JAK1, MPL, NTRK2, EIF4E, TYRO3, AMER1, MYC, FGF12, NEGR1, FOXP1, MAP3K1, LMO1, TOP2A, SPTA1, SUFU, DIS3, ID3, PRKN, H3-4, NOTCH4, BRIP1, CEBPA, BAP1, ESR1, GRM3, SDC4, PGR, FGFR3, XPO1, CCND2

Column: 13148_2025_1845_MOESM1_ESM.docx-0-ABL2
Genes (51): XRCC2, CXCR4, RAD21, IDH1, PPM1D, MYCL, SRC, INHA, CENPA, HLA-A, ATM, NPM1, NF1, TP53, TET2, PARP3, DNAJB1, CCND3, SHQ1, FRS2, MRE11, BIRC3, EMSY, KIT, RNF43, RASA1, U2AF1, JAK2, MEN1, SDHA, FANCF, FGF14, BTG1, FGFR4, MAP3K13, APC, H3C2, ETV4, ERBB3, NTRK3, GID4, CSF1R, PIK3R3, CDK4, PHOX2B, PTCH1, BARD1, SMO, SYK, GSK3B, LRP1B

Column: 13148_2025_1845_MOESM1_ESM.docx-0-ABRAXAS1
Genes (51): BTG2, HLA-B, NRAS, CHD1, ROS1, MAPK1, GLI1, DNMT1, PTEN, ERBB4, SDHAF2, AR, CSF3R, CDK6, TP63, CYLD, PPP2R1A, NF2, SLC34A2, TAF1, PIK3C2B, FANCG, PAX5, CCNE1, PIM1, SRSF2, ETV5, SNCAIP, BBC3, INHBA, NUP93, MSH2, FUBP1, MERTK, EP300, ATR, JAK3, LTK, FGF19, TGFBR1, IDH2, FH, RAD50, RB1, XRCC3, BLM, H3-3A, MYCN, UGT1A1, KLF4, H3C3

Column: 13148_2025_1845_MOESM1_ESM.docx-0-ACVR1
Genes (51): H3C4, JUN, NUTM1, MAPK3, DNMT3A, CDK8, ATRX, MYD88, TRAF2, RBM10, SDHB, CSMD1, PTPN11, RPA1, SOCS1, YAP1, INPP4A, SLIT2, IFNGR1, ARAF, VEGFA, TBX3, BMPR1A, TGFBR2, GNA11, STAG2, HLA-C, CHD2, FGF23, PIK3C2G, KLHL6, MSH3, LYN, RAD51, EPCAM, H3-3B, ETV6, NFE2L2, PPP2R2A, ERCC1, MET, FYN, FLCN, PLCG2, PBRM1, BTK, CD274, CYP17A1, FANCI, NRG1, BCL10

Column: 13148_2025_1845_MOESM1_ESM.docx-0-ACVR1B
Genes (51): VEGFB, PLK2, SOX10, GNA13, HNF1A, PIK3C3, FANCL, CDKN1A, INPP4B, CSMD3, TRAF7, ERCC2, AURKA, PCDH11X, BRAF, KAT6A, PTPRD, IGF1, CALR, MYOD1, CYP2D6, ARFRP1, DNMT3B, KMT2A, GABRA6, NFKBIA, CHD4, TCF3, MSH6, YES1, FLT1, SLX4, MGA, H3-5, FGF3, MAX, PPP6C, P2RY8, TIPARP, SDHC, RECQL4, MAF, STAT3, NSD1, BCL2, RPS6KA4, EPHA2, EWSR1, H3C6, RAD51B, CD74

Column: 13148_2025_1845_MOESM1_ESM.docx-0-AKT1
Genes (50): CARD11, EPHA3, MST1, INSR, PTPRO, RPS6KB2, REL, GATA1, SMAD2, MCL1, AURKB, ARID1A, VHL, PMS1, DAXX, TCF7L2, STAT4, TRIM58, TMEM127, PDCD1, CHEK1, FANCM, NAV3, CD79A, CDKN1B, HDAC1, FGF4, KDM5A, H3C8, ZBTB16, PIK3CA, PRDM1, ERCC3, HOXB13, FLT3, SDHD, RAD51C, MAGI2, NKX2-1, SOX17, IGF1R, CTCF, DOT1L, BCL2L1, KMT2C, BRCA1, EZH2, PAK1, NSD2, GNAQ

Column: 13148_2025_1845_MOESM1_ESM.docx-0-AKT2
Genes (51): RAD51D, CHEK2, TEK, PREX2, NBN, RET, BRCA2, ERCC4, AXIN1, NSD3, STAT5A, MALT1, TMPRSS2, SOX2, FGF6, IGF2, PAK3, HRAS, H3C10, FAS, FLT4, DCUN1D1, GNAS, NKX3-1, PIK3CB, DPYD, CASP8, KMT2D, MST1R, SETD2, KDM5C, EPHA5, MITF, PDCD1LG2, BCL2L11, RPTOR, TRPC5, CCN6, EZR, MDC1, ZBTB2, SMAD3, PTPRS, CD79B, PMS2, GATA2, HDAC2, CDKN1C, CTLA4, ARID1B, IRF2

Column: 13148_2025_1845_MOESM1_ESM.docx-0-AKT3
Genes (51): FGF7, WRN, KRAS, TNFAIP3, CTNNA1, FANCA, KDM6A, HGF, RSPO2, AXIN2, PDGFRA, ZNF217, TENT5C, SOX9, PAK5, HSD3B1, IKBKE, PTPRT, ERCC5, BCL2L2, RAD52, EED, FAT1, GPS2, PRKAR1A, PNRC1, FOXA1, H3C11, SF3B1, CDKN2A, NOTCH1, MDM2, SMAD4, BRD4, ARID2, MTAP, NCOA3, DDR1, PIK3CD, NT5C2, CDC73, MAP2K1, CIC, EPHA7, IRF4, MKNK1, STAT5B, TSC1, RHEB, CBFB, GATA3

Column: 13148_2025_1845_MOESM1_ESM.docx-0-ALK
Genes (50): NOTCH2, CDH1, CDKN2B, IKZF1, EPHB1, NTHL1, RUNX1, TNFRSF14, MDM4, FBXW7, PALB2, PDGFRB, NCOR1, SMARCA4, ARID5B, CBL, LATS1, PIK3CG, RHOA, KDR, WT1, PRKCI, HSP90AA1, AXL, H1-2, FANCC, EGFR, ZNF703, POLD1, SGK1, CTNNB1, SPEN, MTOR, FOXL2, RAD54L, GATA4, ERG, BRD7, GREM1, STK11, CREBBP, MLH1, BCL6, MAP2K2, FGFR1, IRS1, DDR2, TSC2, QKI, H3C12

Column: 13148_2025_1845_MOESM1_ESM.docx-0-ALOX12B
Genes (51): BRINP3, CUL3, B2M, MED12, CDKN2C, SH2B3, FOXO1, CRKL, ICOSLG, GATA6, FANCD2, PDK1, BCOR, TOP1, XIAP, RUNX1T1, ERRFI1, SPOP, TERT, ZNRF3, RAB35, IRS2, IL10, EIF1AX, PARP1, H3C13, MLH3, CDH18, GRIN2A, NTRK1, H2BC5, MAP2K4, STK40, MUTYH, SMARCB1, NOTCH3, CCND1, KEAP1, DICER1, PIK3R1, LATS2, FGF10, TSHR, PRKDC, EPHB4, RAF1, FGFR2, RICTOR, ASXL1, NCOR2, POLE

Column: 13148_2025_1845_MOESM1_ESM.docx-2-ADAMTS2
Genes (19): DIO3, ECRG4, AEBP1, DKK2, CACNB2, CD34, CNRIP1, ADHFE1, EPB41L3, DKK3, BMPER, CDO1, FAR2, DPY19L2, CPXM1, ADCY4, COL4A2, AGTR1, FAM162B

Column: 13148_2025_1845_MOESM1_ESM.docx-2-GAS7
Genes (17): JAM3, NRN1, MMP23B, JAM2, ITIH5, NFASC, GHR, GATA5, ITGA8, KCNJ8, NTNG1, GFRA1, MATK, MEOX2, NTM, GREM1, HLX

Column: 13148_2025_1845_MOESM1_ESM.docx-2-PDE4B
Genes (19): RSPO1, SLC44A5, REM1, RUNX1T1, RAPGEF4, RTN1, RSPO4, PREX1, S1PR1, PDPN, SERTM1, PPP1R16B, RIC3, RYR2, RNF152, PRKCB, RASGRP2, RSPO2, PDGFRA

Column: 13148_2025_1845_MOESM1_ESM.docx-2-SLIT3
Genes (18): TRPC4, VASH1, THY1, SOX17, PGAP4, ZEB1, ZNF577, TBX15, TMTC1, THSD1, ZNF471, TMEM132C, SYN2, DYNLT5, SNCA, SVEP1, TAL1, SOX18
